Gene lists read by software from the paper's tables and supplementary files (Rummagene). Names were converted to human gene symbols, whatever the organism studied; row order is not kept.

Genes (19): CCR5, CD4, CD80, CD83, CD86, CLEC10A, CLEC12A, CLEC14A, CLEC4D, CLEC4E, CLEC5A, CLEC6A, CLEC7A, CLEC9A, CXCR4, KLRB1, KLRF1, LRP1, OLR1
Column: 41467_2021_22375_MOESM4_ESM.xlsx-Figure_2-Figure_2C_CLR_expression_by_flow_cytometry; 41467_2021_22375_MOESM4_ESM.xlsx-Figure_2-Figure_2D_CLR_expression_by_RNAseq; 41467_2021_22375_MOESM4_ESM.xlsx-Figure_2-Figure_2E_CLR_expression_collagenase_vs_crawlout

Paper: PMC8042121
